Paper: PMC10758423
Source: Rummagene, which extracts columns of genes from supplementary tables. Genes are given as human symbols even where the study used another organism, and not in the table's order.

Column: Table1.xlsx-Table_S1-Unnamed_1
Caption: Click here for additional data file
Genes (90): RPTOR, ARHGEF12, CDKN1B, MAD1L1, IRS1, RICTOR, ITGB4, BAD, ETV1, FOS, TBC1D4, EPHA2, ARHGAP31, MRE11, PKN2, GSK3B, SPATA6, GATA4, MAPK7, ELK3, SENP2, CHEK1, MAST2, NFKBIA, NF1, PDCD4, EIF4B, PPP1R12A, SHANK3, NR4A1, RELA, MEF2C, NFATC4, STAT3, DAPK1, YBX1, MYO5A, SLC9A1, RIOK2, RRN3, NOS1, SHANK1, CDC25A, ARHGEF7, FBXO43, VASP, ATF4, ATF2, RPS6, CEBPB, ESR1, FLNA, TNS1, FGFR1, TSC2, FOSL1, EP300, SPRED2, CHD8, OSTF1, STK11, CIC, GAB2, PLD1, TNNI3, LCP1, CCT2, REPS1, CDC25B, CTNND1, BUB1, PFKFB2, MYT1, H2BC21, NHERF1, LIN9, TP53, CDC25C, SOS1, BCL2L11, NFKBIB, SYNPO2L, DENND4C, CEP170, L1CAM, MITF, WWC1, MYBPC3, RANBP3, EEF2K
